Source: Rummagene, which extracts columns of genes from supplementary tables. Genes are given as human symbols even where the study used another organism, and not in the table's order.

Genes (1319): GUCY2D, NKAIN2, LRSAM1, ACTR1B, PPP1R26, JCAD, CTR9, FUT1, MMD2, INSM1, KLF4, FAT1, SERPINA1, ZNF438, FCRL1, BCL3, EFNA5, COL6A1, SGSM2, SSTR2, SYT12, RRP7A, SETD1B, CNDP2, KBTBD3, A1BG, MAPK4, EHMT2, DMPK, ADPRHL1, DPYSL4, HPCAL1, CDH24, ERCC2, AKT1S1, ZNF398, CFAP99, TCF4, ATG7, MED16, ASPHD2, SALL4, EN2, NOSIP, TRADD, LPO, TACC1, UGT1A1, STARD6, VPS28, CAMK2G, HIF3A, HTR1E, NOM1, PRR5, SLC25A24, ZNF689, RUVBL1, CA10, UQCR11, EZR, TOP3B, ST3GAL1, CCDC9, GJB3, CSNK1G2, ZC3H12D, YIPF5, ANO10, NKX3-2, NEDD4L, UBE2L3, FBXO41, NTRK3, ACSBG1, PGD, KDSR, KIAA1549L, HYAL2, PTPN21, SLC41A1, ASIC2, ATF5, P2RX3, HGSNAT, TUBAL3, DRG2, ICE1, SMTN, PSMB9, DEFB136, TBC1D9B, SULT2B1, ADCY8, DENND4A, WDCP, ZNF74, BEGAIN, ARHGAP21, MATN2, GJA3, MYOM2, EPS8L2, MAB21L1, CRACR2B, RNF220, SPSB1, ZIC2, SGSM3, IDO2, FER, MEF2B, ZNF746, PLPPR3, LHX3, CDCA4, THAP4, PGGHG, FCGRT, ATP8A2, ITPR3, GP9, KMT5A, IFT54, ZFHX4, SLC9A8, PLEC, SYT17, DPP6, TPO, SLC4A7, DDC, SLC7A4, ALPK2, ZNF500, SH3BP4, ATP13A2, MPST, GPN1, ZNF213, OBSL1, SLC25A1, ZBTB21, FOXN3, HES6, ZNF862, PDE7B, DNAH2, ZNF335, LRRC27, CACNA1H, KCNJ10, TUBA1C, TRAF3, CABLES2, ZNF646, BRF1, MEIS3, NELFA, PTPRH, PLCG1, PLOD3, TMEM232, MED15, ASRGL1, KLK8, PREX1, GIPR, LY6G6C, KIAA1671, ITPRIP, TMEM134, TACC3, ETV2, RESP18, AMH, SLC26A1, ZNF532, TRIM77, OR5A1, SHISA5, IQCE, CDYL, SH3BP2, LRRC26, MAGI1, TLX1, TIPE2, SCUBE1, TECPR1, CIRBP, LDLRAD4, PROM1, SLC2A6, FAM89A, ZNF319, ZFYVE21, FGF3, GPR68, RNF208, SPECC1L, FRMD8, YTHDC2, MCF2L, AIFM3, NDOR1, ARL8A, MATK, PRKN, KLHL12, DRD4, SORCS3, VSTM2A, SACK1H, HIVEP3, MRPL46, RABAC1, CACNA1I, GPAT2, APC2, UPK3B, LAMB3, PES1, ZNF205, ALOX5, HLX, VAT1L, PLEKHG3, PTPN18, ZNF444, RGS6, TEAD2, MAML3, RASA3, COLEC11, ABCC3, ARL14EPL, PPFIA1, KCNK10, ETS2, ITPKB, ASTN2, LSM3, CBX5, PIEZO1, SIN3B, DISC1, FLT4, PDCD1, PRAG1, TLCD2, HSPG2, LDLRAP1, NPM2, ZFYVE28, BRD3, SPATA21, BSN, SBSN, PIM3, EPHB1, CTBP1, GMPPB, USP35, CDK2AP1, INSYN1, GPAT4, SPAG7, ZNRF3, ARVCF, TENM4, NOD1, ZNF831, NAGS, SNED1, ASNS, SLC44A2, NDE1, ADGRB1, OLFML2A, MOB2, PAX2, F2RL1, VILL, C19orf85, ZBTB7B, CROCC2, MOSMO, CHST13, KIF16B, IRX4, FANK1, KMT5B, OSBPL10, SLC9D1, ICAM5, CKM, RNF175, CD81, CHLSN, ZNF853, FOXK1, NANOS2, RBMS3, ZBTB17, GPR146, BTBD2, CCDC8, WASF3, GASK1A, ARHGAP1, MYH6, TPM2, PTPN14, KAT6A, MSI1, RFX1, OSBP, TNRC18, CEP83, ANKH, PTGFRN, LIF, PIGR, BTN1A1, RARB, ADGRA1, INPP5A, AVPR1B, TSHZ2, TRANK1, CRYBB3, NPDC1, LRFN1, PARP8, TMEM169, SFXN1, MX2, REN, TMEM190, AFDN, TAS1R2, OSBPL5, SCO2, MSLN, UNC13C, DGCR2, VSIG10L, CA4, PRRC2B, TMEM176A, TAGLN3, TMEM150B, PTPRJ, TMEM233, KIFC2, ZC3H3, TMEM201, AQP5, PTGR3, NPRL3, ING1, ZNF250, KIF26A, CDC42BPB, ASIC5, CNTN2, RAPSN, PNMA2, RASGEF1A, CELF4, SLC6A20, POMGNT2, PHB2, GJC3, GAPDH, URM1, U2AF2, SLC39A13, ZNF217, PNKP, RCAN1, FKBP11, CDC34, CDKN1C, SLC43A3, FSTL4, FBXO15, GET4, KDM2B, CYBC1, MCM2, LGR6, IKBKE, CASTOR2, MAP2K6, LHX1, ZFAND2A, ADAMTS10, SLC25A35, CACNA1S, UST, NKD2, KLHL31, SMC5, FADS3, RAP1GAP, ODAD1, POLR2J, IQSEC1, FAM20A, MPRIP, UBE2S, PIGO, VSTM5, ELANE, ARSB, MYOF, AMDHD2, ERC2, REXO4, DMAP1, RPP40, SURF6, MAP3K3, RTL6, NTN1, NYAP1, FASN, TINAG, DGKZ, RGL3, SBK2, ZNF71, TRIM32, ZNF777, LRRC55, HOXB1, NSMF, RNF43, FGD5, CREB3L1, TFAP2B, ANO8, TTC7B, RASSF5, DOP1B, SPI1, ICA1, LTO1, SACS, KCTD11, RING1, TWIST2, PPFIA3, SLC6A3, LARGE1, EIPR1, SLC6A18, PANX2, LARGE2, AHCTF1, RIPK1, MSMB, BICDL1, DIO2, TYK2, WNT7B, ATN1, ATG2A, KCNIP2, RAMP1, SPRN, ITPKC, RFFL, TRAPPC9, RIMS4, CYP46A1, PLEKHH3, SCAP, ANGPT1, TTPAL, LRRC4, DNAH10, CADM4, PLXNB1, ELFN1, MYO18A, SRRD, PKP1, PODN, COX10, AFF3, HACL2, PDYN, FMN1, PLD5, DIPK1C, CSGALNACT1, HMX1, KANSL1, CSPG4, FAM120B, EBF3, STON2, IGSF8, NFATC4, CNTFR, HDAC11, DENND1B, SNRNP70, PBX4, STX1A, MAP3K9, IGSF21, SLC27A5, PICK1, SEMA3B, PLXNB2, SAMM50, ALKBH4, DYRK1B, HDAC7, TBCB, GGT5, UBE2O, DNAL4, ADARB1, ITGA2B, FAT3, KSR2, CARS1, PPP1R12B, CDH13, LLGL2, CDC42EP4, TOX2, PTP4A3, KIRREL1, ABHD8, C3, IL16, MVB12B, AHDC1, SIX5, AMIGO3, NFAM1, FGFR3, MRTFA, GIT1, HRH2, CPNE9, TRAPPC12, CTDP1, LRIG1, OTUD4, ZC3H12C, FOXP4, IL17D, IRS2, ABCG5, PPP1R12C, HPN, BCAS1, ABTB1, BICDL2, ITGA5, SRSF4, PAQR3, WDFY4, RNF111, ADAM19, SEC14L6, DNM2, CYTH3, KCNQ1, HECA, PDE4C, GLI4, RBM15B, DIP2A, LZTR1, WDR27, SOCS6, CHAF1A, FLII, COL18A1, TEX2, PFKFB2, TSNARE1, DPH7, MROH2A, NAP1L4, KLK12, PBX1, CDYL2, PEAK3, ZBTB14, MAP3K10, MESP1, HIRIP3, VIPR1, RALGDS, WRAP53, CDH23, SREBF1, IL17REL, CCNK, MBP, MTUS2, SH3PXD2A, GKN1, HSPBP1, ARPC1B, CERK, PRG3, CATSPERQ, POLD1, TBCD, CNOT3, SLC14A1, GADL1, LENG8, PRDM16, TNFRSF1A, MAST4, RASGRP4, PPFIBP2, CD79A, KCNQ3, INTS1, CASTOR1, BASP1, PCID2, ST3GAL2, PEG3, UBC, PWWP2B, NDUFA10, COMTD1, RPS6KA4, EVPL, CD93, VIPR2, ADCK1, THRB, IMPA1, WDR1, CCDC182, RUNX2, LIMD2, ACTB, ABCA7, DYNC1H1, IGFBP5, TENT5B, AK8, RTP5, TMEM161A, SLC5A9, SEL1L3, UBE2E2, ZMYND19, MBD6, PALD1, PTPRN2, GRAMD4, SBNO2, CYB561, ZNF423, LYNX1, KLC1, CYP1A1, SREBF2, ZBTB16, GRTP1, RAB17, FKRP, PALLD, TSC22D1, DHX34, ROPN1L, NRP2, EPHA2, HDAC4, PIRT, USP7, HIRA, FAM20C, TENT5C, CARMIL2, ZNF536, HES5, KCTD15, CLYBL, AGAP1, MSI2, PROSER2, DCXR, RXRA, IL33R, RALBP1, ANO2, SORCS2, CNOT12, MACROD1, SLC41A3, CROCC, ZDHHC3, WBP1, TRAPPC5, TFIP11, ATOH8, CCDC170, ARHGEF10L, PRDM11, CBFA2T3, PALM3, GCK, SYNJ2, GRK2, RPN1, TIPE1, CFD, ABCA2, JAK1, LIMD1, RPS19BP1, CDHR5, SLC34A3, TECR, FBN3, STK11, SKI, CBX8, GATA4, VPS51, TRPC7, LAPTM4B, ACP4, ADGRA2, USP40, TPGS1, CPXM1, METTL22, HTR3B, PATZ1, NIBAN1, SHANK2, PFKFB3, MPO, NEU2, ZNF691, EPPK1, CPLX1, TNFRSF11A, FBRSL1, SCOC, TECPR2, TINAGL1, TNNT2, PSD3, E2F4, CABIN1, SLC5A5, RTN4RL2, KIFC3, ACTL7B, ELOVL1, RPS6KA2, SLC22A6, VWA5B2, GFRA3, PHRF1, DOK5, ZMYM2, GRIN2A, SIPA1L1, SRC, TBC1D5, EEF1D, RAB35, NALF1, CARD11, ZBTB34, CFAP90, DMRT3, CHD6, RGMA, TAFA5, ZMAT5, CLMN, VAV2, KCNJ5, PPM1F, ZNRF4, PI4KA, NR2F2, A4GALT, TMEM43, GTPBP4, LRRC14B, BMP8A, VPS37C, NR5A2, CABP1, ADAMTSL2, ALDH16A1, SMURF1, POLN, RAP1GAP2, NXN, MOK, PGAP4, UPB1, HIVEP1, FMN2, RELT, SLC9A3, CLVS2, ECE1, DEPTOR, ZBED4, ABR, ENTPD8, HDGFL2, SHANK3, ZCCHC14, AHRR, LONP1, CASR, KCNK9, AKAP17A, WDR25, NOTCH1, NPAS1, OTOS, PLXNA1, TMEM108, TSPAN4, RCCD1, TBC1D22A, PDE1A, SIL1, CBX4, RIMS1, KIAA0930, CCDC83, FBXL2, KCNH8, SIVA1, ASMTL, AGPAT4, LRP1, GRIA1, ESRRB, SULF1, SLC22A23, PYCARD, MC1R, RGMB, PPP1R37, PNPLA6, TMEM204, NYAP2, SSC5D, DOCK1, TADA2B, SYNM, SLC68A1, RTN2, PLAT, DPP9, CDH15, NR1H2, RADIL, ADSS1, DAAM2, PTPRS, TM7SF2, CCDC97, TPCN2, FRMD1, CD248, ZSWIM4, TMEM51, BCAN, INAVA, GBGT1, DGCR8, NTF3, JAG2, AXIN1, CAMSAP3, TAGLN, ARHGEF2, RCC1L, ABCA3, COL7A1, BOD1L1, SMPD4, WIPI1, GPR108, SHISA4, KCNH2, CIMAP1D, MEGF8, PACS2, KIF26B, KLHDC7A, TMBIM1, ADAM12, MIDEAS, SGSM1, PHLDB3, GRIN2B, ARHGEF28, MGMT, MPZ, CHD7, EEFSEC, SERPINB12, GLI2, DIS3L2, ADAM8, ZMYND8, RFX2, PAG1, RAPGEF1, LIMK2, DOK7, TSPAN32, KCNQ2, CELSR3, MPP2, BNC2, RNPEPL1, SLC30A3, LMTK3, CACNB3, SHISAL1, NIM1K, GLRX3, NIBAN2, ACP7, TSHZ1, MYO1C, ARID5B, ZNF623, ISLR, FZD9, DAG1, CXXC1, DOCK2, CLDN15, CSMD1, AXIN2, PRDM10, JAKMIP3, SDK2, RBM20, ROBO1, PPP5C, CSRP2, PARD6G, TRIB3, ARSG, ST8SIA6, NRARP, SYNE2, AGA, SCAF1, LRFN3, KLF16, TMEM132B, HDLBP, INPP5B, HTR3C, NEDD9, BCR, EXD3, POMGNT1, PTH1R, FAT2, MYLK4, WWC2, SPATA19, JOSD2, CCDC188, RBCK1, PPHLN1, UPK3BL1, SHISA7, CLMP, GFOD2, STX3, STK32C, MKI67, RREB1, FAM135B, CD34, CYTH2, NFATC1, LOXL1, WNT4, DYNC2I1, ISL1, TERT, ZNF8, KCNK13, PRRG2, SRARP, RNF152, NRDE2, TRMT61A, ARTN, LY6E, PRKCA, MBNL2, UNC119B, LTB4R, RAB40C, ARL6IP4, RBM5, OLFM1, CUX1, ZDHHC8, NCOR2, RNF39, MRPL23, TTC34, FAM193A, FBXL18, IGF1R, MPG, TNIP2, KLHL26, TSPOAP1, EPHA8, SLIT3, RSPH14, PCIF1, IDUA, LSMEM2, SLC4A2, RRBP1, PVRIG, PRKAG2, BCL9L, NUP62, ETS1, GLIS1, CALHM1, ZBTB49, GRIK5, FRRS1, HTRA3, LCP2, SETD1A, TPRA1, EDAR, UBASH3A, FCSK, ARHGEF39, NFIX, SLC33A2, PAK5, ST8SIA1, KIRREL2, GPC2, SYNGR1, MZF1, PATJ, XPC, TP53I3, SPRYD3, NAE1, CCDC157, CA5A, ABI3, TMEM210, PER2, COL5A1, EFCAB11, IQANK1, LRP3, ADORA2A, SBF1, PRKCB, ADAMTS17, PTOV1, NQO2, TTYH3, GUCA2A, MAP7D1, LY86, ATP11A, TAGAP, EHMT1, B3GAT3, MAN2A1, GSE1, ALX4, ALDOA, GMDS, TULP4, ADAMTS16, DLGAP3, ZNF687, EIF6, KIF21B, CDK12, GINS4, KDM6B, PKD1, CRACDL, ATP2B2, MAPK8IP1, NCLN, MYT1L, PRKG2, PATL1, MAPK8IP3, TMEM132D, NTSR1, SYTL3, COLQ, BCL2, KIF17, RFTN1, SCMH1, MYO18B, SLC45A3, CAMSAP2, ENO2, CRB1, KCNIP3, GGN, ZSCAN2, BLVRA, STK3, PKMYT1, FGFRL1, SLC25A23, STMN3, NRF1, ANKS1A, PLEKHA6, HCN2, BET1L, PASK, GSX2, KCNH3, DNAJB6, SPEG, CD177, SNRK, SPATS2L, ZNF316, SLC16A7, TRIM29, ADAP1, FUZ, TGFBR2, DEGS2, ARHGEF5, FURIN, TOP1MT, TMEM132C, RBFOX3, ATG14, KLHDC7B, KIAA1217, ESPNL, CELSR1, CEP170B, ISY1, MTSS2, CAPZB, MAN1C1, BOP1, NME9, SMARCB1, ATXN1, ADNP2, GTF2F1, F12, NAV2, NCS1, POU2F2, GCLC, NPTX1, PPCDC, ADCK2, MASP1, PRR12, CASKIN1, LSM4, SLC2A8, NISCH, CALY, ANO1, ABL1, GATA2, SHOX, DRC3, ZFAND3, WDR20, PTPN23, LMOD1, TNC, GRIN1, ZFP36, LHFPL6, WWOX, BARHL1, SBK1, CTNND1, KIF7, ISOC2, SPMAP2L, RIPOR3, TMEM94, BIN1, CD151, GALNT7, CSMD2, PADI2, ARHGAP27, ERMARD, CRP, BMPR1A, RSPH6A, SETD4, TRABD, THBS2, ZSCAN25, SLC24A3, ANP32A, TEDC2, CDH17, RTN4R, KCNT1, ZNF212, PAX7, GTF2I, CELF3, GPR20, TAL1, KRT74, DNER, BDKRB2, CACNB2, PGAP6, CAMK2A, JARID2, GLB1L, GREB1, NCSTN, KDM4B, NKX6-2, NTNG2, LPIN3, FAM187A, HOXD11, SOX14, CAMKK2, ZNF366, SCRIB, MTNR1B, PIK3R4, MCC, TMEM119, ALDH1L1, CALHM4, PTPRE, SPEF2, KIAA0232, ATP10A, KCNH1, JAK3, DOK6, DERL1, ZFP28, LBX1, LRRN2, CLRN1, TRIM56, EGLN1, CXXC5, B4GALNT4, KCNN4, SLC6A6, TRIM67, GAS2L1, TMEM130, PLXND1, PHETA2, SEC14L5, CALN1, PGS1, COL6A6, NUP210, PLXNA4, QRICH2, CLUH, STAC3, TTC28, PRDM15, CDH5, ZNRF1, MGST1, ABLIM2, VANGL2, WFS1, UNCX, SLC3A2, APLNR, PARP3
Column: pone.0298623.s003.xlsx-supp_file_meth-Unnamed_105

Genes (1232): LTBP1, ATPAF1, CLMP, NT5C3B, PDGFA, SCMH1, CMTR2, TSPAN5, BICC1, VDAC1, SSBP2, BLM, REEP1, PALLD, INTS14, PRICKLE2, NAV2, HTT, CDC42BPA, OR5K4, CPLANE2, TRAPPC3, SEC23IP, NTRK2, SLC8B1, CUL2, NFYA, ACSBG1, PLEKHG7, TNFSF14, PTK2, TAPT1, CD46, ELP2, CFAP70, RAB3IL1, CLTB, TLL2, PDE3A, LARS2, RAN, TPM1, VPS45, GNPTAB, SORCS2, PDYN, ST3GAL5, MPPED2, DENND5A, TESPA1, CASP7, CWF19L2, PTPRM, KTN1, SF3B4, SLC35D2, NRG3, SETBP1, DSE, CDYL, PCARE, GTPBP4, SGCD, ADGRL4, XXYLT1, PSMG3, CHD1L, NADK2, RAD50, SYNE2, CDH20, XPC, MOBP, RAB11FIP4, ABL2, BIVM, SH2D4B, UQCRH, EPHA3, UBE2E1, CRK, GAS6, EDC4, EXO5, SPTB, WWOX, ITPR1, TRHDE, RAPGEF1, MC4R, URB1, UBR4, RB1, DAPK1, MRPS27, PIK3C3, SGPP2, PIK3C2A, BEAN1, NOL4, ADAMTS6, SPON1, UBAP1L, KCNIP4, RBFOX1, XPO4, GALNT14, DIAPH3, OSBP2, BARX2, MOV10, GAMT, TMEM167A, KCNMA1, FGD5, P2RY11, SLC4A11, CNBD1, ASTN1, PYCR2, ATP2A3, PAPOLG, MARCHF1, PDCD7, TMEM40, MVB12B, RAPGEF5, RABGAP1L, VAPB, RBFOX3, ACOXL, HMCN2, CPPED1, KIAA0825, TCF3, WHRN, MROH2A, KCNQ3, HEYL, ERICH5, WDR49, FRS2, ADH6, SYNDIG1, HSPH1, WIZ, AP2A2, CCDC83, CACNA1H, GABRB3, UNC50, ATRNL1, KCNK3, WWC1, VAT1L, FGGY, GALNT17, OPCML, GALNT7, PDE10A, VAV2, AFAP1L1, ADAMTS17, MCU, LEMD3, REST, USP4, USP10, KIAA0753, LEF1, SLC12A1, RRM2B, SEMA6A, SV2C, RPH3AL, FZD9, EFCAB11, SRGAP1, KANK2, TBC1D9, PLIN3, PPFIA1, CREBBP, NIPA2, ZNF202, SAE1, TACR3, COMMD1, FRAS1, SLC16A9, PRKCB, LAPTM5, SHROOM3, AVL9, AGT, UNC5D, TMEM163, SUPT5H, BTAF1, ILF3, CRYBA4, ZCCHC24, CRYBA1, SPPL2B, CDX1, CADPS, FGF2, SLC12A2, TBCB, PIK3R5, LRRIQ1, CNTN4, SOX5, IARS1, PHACTR1, PIK3CG, ANKRD44, HDAC9, COL12A1, CNTNAP5, LRRC23, HPS3, MACROD1, NCAM2, HTR1B, SPATA22, MAN1C1, ZNF521, DDX1, TMEM63C, FAM13C, MYO16, KCNH8, TBC1D1, CACNA1D, VWA8, DNAH10, ADD1, CADM2, ARHGAP42, FAIM2, MCUB, AMOTL1, AUTS2, PHF3, RIOK1, SASH1, NMNAT1, RIMBP2, HMCN1, LARGE1, SMYD3, EXT1, RALGDS, ZEB1, DDX31, MAN1A1, PIWIL4, RAB11FIP3, CDS1, RIMS2, ADGRL3, PPFIBP1, LIN28B, ARPC2, CCR9, NDST4, HS3ST5, PRPF40B, TMEM117, CTNND2, DDR2, EFNA5, PPP1R12C, CCDC32, RWDD2B, LRP1B, EGFLAM, DNASE1L3, CA7, VOPP1, CXCL13, TRAM1, S100PBP, GIPC2, ELP1, ARG1, ROPN1, TAFA1, ABHD6, CES4A, CCSER1, PAK1, SLC18A3, OTOP3, NDUFA7, COL6A6, FBXL17, SSPN, CACNB2, NINJ1, CEP170, ACAD9, KCMF1, CLSPN, MZF1, ABTB2, ANO3, PIWIL2, TBXAS1, LARS1, GRIK2, ERGIC1, NALF1, LRPAP1, KLHL1, DNAH6, NELL2, TLL1, AFF1, RNF19A, LIMCH1, ODF2L, BEGAIN, FAM204A, CMTM2, ADAP2, TSPAN18, DTNBP1, MDM2, CLEC16A, SPINT2, CDK15, SCAF8, CDH8, ETV6, NTN1, WNT11, ARHGAP22, LRBA, BRINP1, DENND1C, INPP4B, GTSF1, FAT4, SMIM12, GBP5, WDR41, PREP, PSKH1, CTNNA3, TDRD3, MAST4, PCSK2, SLC6A7, RFX8, GPC5, OXSR1, KIF3A, BMP6, SEMA3C, MAML3, SF3B6, PPP6R3, RTF1, NRP2, NMI, SPIRE1, PTPRD, KCNU1, WRNIP1, ERG, PRXL2C, ST8SIA5, PATL1, STRA6, MACO1, ABI2, MGAM, LAMA3, DDAH1, HSD17B11, FAT3, MRPL21, TACC2, ADK, MYO5C, MMP16, GATA5, PHLPP1, GRIA1, VSIG2, SPIDR, CACNA1A, SLC44A2, CKMT2, INCENP, GPC6, STPG2, ELAVL1, COX6B2, SPTA1, FARS2, GPD1, FOXP2, RASA1, PRDM2, PTH2R, CNTN1, FER, MKRN1, TIMM44, CTIF, SMG5, MAP2, MYEF2, EPS8L2, NOCT, MIPEP, HEMK1, SS18, IGDCC4, ERBB3, ZDHHC1, PRRC2A, PKD1L3, KRT36, GLIPR1L2, NRDE2, TEX47, EPHA6, MGAT5, NRSN1, RHEBL1, STT3B, COL7A1, ZNF217, MYO1D, NCKAP5, SH3D19, RC3H1, SETD7, CFAP65, ITGA9, TEAD1, SIPA1L2, FH, MND1, PARP4, SLC4A10, ANKFN1, HHLA2, PBX1, ZC3H13, LYRM4, SMIM13, ZNF385D, RXRG, LRTM1, FYCO1, GSTCD, GAR1, OCIAD1, EPB41L5, RNASET2, ADAMTS7, CLIC5, GOLGA4, RBFOX2, CFAP299, KCNH1, NETO1, ST3GAL4, CABLES1, MIGA2, PACRG, RASGRF2, SIDT2, KLHL29, QRFPR, ITM2C, SCN9A, GYPC, SAMSN1, CYP27A1, ATP4A, OLFML2B, GADD45A, SLC10A2, CEP350, PCLO, AURKC, LZTFL1, FN1, PTPRK, FBN2, TSPAN9, CXADR, ADAMTSL1, ITGA5, PRDX1, KCNF1, STK24, WDFY4, AFF3, SSC4D, CA3, TNS1, HIVEP3, GRID1, SLC10A7, IGF1R, LMX1B, ATP10A, ZNF804B, IMMP2L, MMP25, MAPK15, TRPC6, NFIA, PATJ, ATP2C2, LCLAT1, DKK2, PPM1H, IFI44, RPS6KA5, RGS5, LRRC7, ULK4, LSM6, UVRAG, FAM168A, MBNL1, NGF, SPAG17, LONP1, HLF, DLG5, TNFRSF8, PHYHIPL, PTGER2, CACNA2D3, LIN52, MBP, PTPN13, ATP6V1E1, SEC23A, ARHGEF3, MDGA1, STON2, CLIP4, HIVEP1, SFXN1, GRAMD1B, SMURF1, PID1, ETV3L, CCDC60, FCER2, ANKRD55, CELSR3, YY1, NRG1, BATF, MMP15, PHIP, RANBP10, SDHAF4, LGR4, SLCO3A1, CHSY1, PPHLN1, IDO2, KRIT1, RNF150, PPFIA2, GPR45, EDIL3, TCF7L2, RYR3, APP, SYT8, ATP5MJ, MTCH1, ATP8A1, TTYH1, SEZ6L, KPNA7, DUSP4, HERC4, NLRP5, LPAR1, DSC2, SYNPR, SRGAP3, LRP8, RFT1, SLMAP, AAK1, LINS1, WSCD2, LY86, GFOD2, CLDN10, JARID2, HYCC1, MYH15, PSMC3IP, KRT34, TNKS, CALCOCO2, ABRAXAS1, TTLL7, TACR2, VIPR2, KCTD16, SACK1F, ARSJ, ALG14, PINX1, MSI2, ADH7, UPB1, SCAP, OLFM3, NFATC2, SATB1, PRSS38, VPS53, GNA15, RPS24, ACTC1, ITGBL1, SPP2, USP15, ARHGAP26, NT5C, GRXCR1, DEUP1, PIK3R1, SND1, LRIG3, TRIL, KMT2D, FGFBP3, STXBP6, SH2D3A, FGD3, LMBR1L, USH1C, TSPAN14, SLC8A1, HS6ST3, ATOX1, GADL1, CPLANE1, THRB, CLPX, KDM4B, MARCHF3, ADCY2, CAMK2B, IFI44L, ARID5B, BMP8A, EEPD1, NME7, TRIM3, PRR5L, ELF2, LRRC8B, PTPRE, KSR1, ESPL1, POMC, OTOGL, MYO5B, CD44, DMAP1, SLC25A26, CDH12, DAB1, CRHR1, MYH11, FAM217A, SHBG, STOX2, CHST9, FMO2, BET1, SPATS2L, JAKMIP1, ADAM17, CNTN3, AK2, DDX47, CPNE6, COL9A2, HECW1, CRYBG3, CRB1, SKI, SOX21, HELB, MAPK8, TAMALIN, TSPAN15, NTM, GRM7, USO1, MCF2L, TBX15, ELL2, SLC7A1, MCTP1, TBCEL, VAMP4, MTUS2, GANC, IFIT1, GCNT2, ANKRD33, RTN4RL1, MGAT4A, ERICH2, RAMP3, TGM7, TAF4B, CDK14, PLCG2, SCAI, TRPM1, ZDHHC20, CA5A, SDAD1, GTF2I, TPK1, ENOX1, CLEC4G, SNRNP48, CC2D1B, NUBPL, PIP4K2A, RPS6KA2, RAB11A, ANKH, ARHGAP10, TBC1D2B, PARD3, EPG5, RALYL, DMGDH, CELF2, PTPN23, RPF1, DGKI, PLOD2, FRMD5, TMEM50B, FAF2, CFAP77, UBR1, CUX1, PPP1R17, CTSS, KCNJ1, SMG6, RBM46, CTTNBP2NL, BAZ1B, PCDH15, INPP5F, AKNA, NPVF, SUPV3L1, UNC13C, KIRREL3, DHRS4, MTCL1, AKAP11, ANGPTL8, TECR, PTGFRN, PLEKHM1, CFAP73, MYO3A, TMTC1, OR2A5, TRAPPC9, CACNA1E, COL26A1, TRAPPC13, PRKG1, PTK7, SLC24A3, GABRR3, UNC5B, SH3BP2, PHLPP2, PRKCI, CRACDL, PRKG2, FKBP9, ARHGAP32, SUCO, VTI1A, KLHL32, MAML2, SLC2A13, FMNL3, WDR27, PLBD2, ITPR2, RIOK2, SPTAN1, AURKB, NCKAP1L, ZRANB1, RGS6, EIF1B, SLC39A9, GBE1, DENND2C, MGLL, MPZL2, PIGS, SCGB3A2, EBF1, SMARCE1, OVCH1, FSTL4, OTUB2, METTL17, MMEL1, SAXO4, LIPM, NPSR1, CSMD3, CDK17, GALNT16, KRT81, MDFIC, ALPK2, ALK, CEL, WLS, PBRM1, NXPH2, DICER1, PDGFD, DPF3, SLC12A6, ZBP1, JAZF1, JHY, GFI1B, IFT25, GRM8, SDCCAG8, WDFY3, AOAH, HIPK2, XRCC4, UBE2E2, MMP12, DLG2, CPM, PRKD1, CASP6, TNRC18, MAP2K6, CD53, EIF2AK2, DPY19L1, TEKT5, RALGAPA2, SLIT2, TTC7A, GMDS, AKAP6, RHBDL3, TRIM63, PAPSS1, PDE6C, GRID2, ZNF169, KIF26B, SPRY2, TGM5, SLC18A1, MYB, RCSD1, IPCEF1, GULP1, MFSD6, PRRC1, CAPZB, SETD2, SLC24A4, ACSS3, CIST1, SEMA4D, TMEM232, PRDM5, TBCK, BABAM2, XDH, HYLS1, KCNQ1, TANC2, RHOA, ROR2, MEX3B, MSMB, MYRIP, SLC10A4, ADGRV1, NPAS3, TXNDC5, NTRK3, ANKRD31, SLC22A23, RNF20, IDO1, YWHAG, ZFPM2, BOD1L1, CDKN1A, ITPK1, SUMF1, WDFY1, APBB2, PHF21A, ARHGEF10, CXCL12, TOGARAM1, FAM120A, STK39, VPS37A, TEX9, CAPN14, ALDH1L2, HOXD1, RAPGEF4, DOK6, TTC39C, SLC38A6, VCAN, VIT, TMEM184B, IFIH1, GCG, PRDX3, IQANK1, FAF1, CCDC30, SLIT3, RASA2, TMEM42, NUDT13, TMEM38B, VGLL4, PLAC9, ZBTB41, GALNT18, SLC25A12, SCARA5, MLST8, ITGB6, H2BC21, DNAAF10, MTSS1, LMNB1, COG3, IMPG1, LIPC, SAMD4A, LHFPL3, TRHR, PCDH1, OTOG, GPR39, COL3A1, ZNF814, ERC2, PANK3, CALN1, CLDN14, STAU2, MKNK1, GABRA4, ATP5MC2, TMEM71, OSBPL6, KSR2, SOD1, TLX3, TSPAN8, CCDC192, GFRAL, PDE11A, CALR3, FCRL3, SHANK2, GRIK4, DAP3, TLE3, TUSC3, RPS6KC1, MYPN, KLHDC7A, TMEM209, DRC8, SLC16A1, CTNNA2, CCDC88C, FBLN1, PPP2R2B, CFAP54, MORN1, WWC2, USP46, PI4KB, LRMDA, LRRCC1, KIF13A, CDH18, ABCC8, PSD3, ARSB, CDC14A, ATXN7, FAM13A, PTPN14, GATB, TENM3, AGBL1, CTPS1, HHLA1, NINJ2, RHOBTB1, MTNR1A, CSGALNACT1, TEX52, HTR2A, ARL5B, KIF16B, KCNB2, ERCC4, C20orf202, ADRB1, FAM107B, ATE1, BTF3L4, GPR158, COQ8A, CRIM1, PRKN, SFMBT2, RAB12, UST, GSTO2, TTC23, MTERF1, TBC1D5, SCML4, NDST3, CMSS1, PRKACB, ERN1, AK8, CSNK2A1, ANO2, CHST6, A1CF, ZNF277, BRD3, FILIP1L, ZMIZ1, PTPRN2, EFHB, RNF157, SEC13, UBE2F, NEDD9, RASGEF1C, CPNE8, CEP85L, ECM2, DDX19B, PDE4DIP, CARM1, RPL34, RSBN1, USP25, QTMAN, SGMS2, ASPG, SLC8A3, FLOT2, BOK, CADPS2, OR2G2, EED, AHCTF1, GFPT2, PLXDC2, ZPLD1, ANKRD10, KCNQ4, NOX5, GARIN1A, EPHA7, ADRA2C, TRNT1, DTNA, INSR, WSB1, MPZL1, NCBP3, MYO10, UBASH3A, LTF, SORL1, PTPRG, MLXIPL, DENND1B, GTPBP1, FMN1, HK1, DNM2, GTF2F2, RAB37, BEND5, VSTM5, PHACTR3, BTC, CREB5, CCR1, UBALD2, PAX8, ARB2A, SHLD2, LMO7, ABCB5, ATAD2, SLC35F3, GPRIN2, BEST1, JPH3, GLOD4, CFAP20DC, RAB6B, RTTN, TSHR, RAF1, BHMT, COL6A3, STYK1, PLEKHM2, AP1B1, IGSF21, SCARB2, USP24, DMXL2, NEK7, BBS9, ADD2, NPRL3, SCFD2, HS3ST1, G3BP1, STK32B, CARS2, SORCS1, PGGT1B, ASCC3, TMBIM6, PARVB, MEGF11, TET2, CLK4, MIS18BP1, CRACD, PDZD2, PPP2R5C, MAPT, RAB22A, TUBE1, NEBL, ITGA2B, MYRFL, FAM170B, NRN1, CTCFL, PLCL2, NLGN1, TET3, ARPP21, ADAMTS19, RAPGEF2, EYA3, AKAP13, RBMS3, CCDC141, PCED1B, PIGK, CTBP2, SPNS3, ESR1, ABCA4, SDC2, MYO1F, ME3, CGN, PCCA, DPYD, LRRK2, PSMC3, MTDH, MAP1B, MKX, ST6GALNAC5, NT5DC1, ADGRL2, ZGRF1, CLINT1, DESI2, SH2B1, GRHL2, CRLF3
Column: pone.0298623.s004.xlsx-Tabelle1-Unnamed_103

Paper: PMC10890740
